Paper: PMC12722509 (part 2 of 2)
Gene lists read by software from the paper's tables and supplementary files (Rummagene). Names were converted to human gene symbols, whatever the organism studied; row order is not kept.

Column: 10753_2025_2332_MOESM7_ESM.xlsx-Table_S6_DEG_Fib-Table_S2_Differentially_expressed_genes_of_fibroblast_subclusters
Genes (2198): ACIN1, RPLP1, ATP5F1C, SSR4, GNS, GMFG, FLYWCH2, KDM5B, SULF2, CRISPLD2, KDELR3, TP53I13, SPON2, KDELR2, CBR1, ACO1, SLC25A39, LOXL4, RND3, CRABP1, MMP23B, MXD4, MYO1D, PTN, CYBC1, BCAR1, NTRK2, TM7SF3, SERTAD1, IL13RA1, ISOC2, RPAP2, LRP12, PLEC, STX3, RFC1, GFUS, RCAN1, RANBP1, RNF7, ATP1A1, ABHD17A, HIF1A, NPM1, RPL10A, C1R, HLA-DRA, CNTN1, DDR2, LIMD2, MAMDC2, GASK1B, COL5A1, SYNGR1, COLGALT1, MFAP2, LXN, RPL31, IRF1, C19orf53, MME, GRB2, HMCN1, NBEAL1, JUNB, HPF1, PSMB4, FTH1, IER5L, BCAN, FIBIN, ABCA8, SLC25A4, CUL1, WTAP, GOLGB1, COL23A1, MIDN, PLXNA1, H2AC25, MRPL34, SMARCA4, UGCG, SEMA5A, RCN1, EGR1, EMC10, EIF4G3, MSRB2, BTG2, DNAJC21, MELTF, TMEM14C, PDGFD, PTS, LMTK3, PPFIA1, YES1, KDELR1, WASHC4, GGT5, COPB1, TENT5A, NAGLU, EIF3D, BUD31, NINJ1, TCEAL9, CYGB, PTP4A2, TIMM50, ZFP36L1, ANGPTL2, DNAJB1, TRAM2, PLXDC1, IER5, ACTR3, PFN2, ATP5MF, GMPR, MT-CYB, BZW1, BCAP29, SHMT2, TAOK3, WNK1, EMID1, CTNND1, INTS6, LAP3, NDFIP1, TGFBR1, NR4A2, ATP6V1F, CD248, TNS3, LMNA, COPS8, ATF6B, NDUFB10, SUPT6H, ITIH5, SNAI2, HSP90B1, ANXA1, VEPH1, RCC1L, LDHB, RPAIN, IFT20, HTATIP2, CYBA, THBS1, MARCKS, SIVA1, POLR2J, CCT6A, PTPRJ, SEC24D, DYRK1A, METRN, HSPA1A, TGFBR2, MRM2, LZTS1, RUNX3, KIF21A, CYP7B1, TRAF4, NOTCH3, SSPN, NIBAN2, ECPAS, ATXN2L, RASSF4, NME3, ABCA6, CTSD, MYO1B, LBH, TSC22D3, AP1B1, PTTG1IP, CERT1, GOLGA3, MICOS13, ARAP1, KPNB1, NRP1, LRRFIP1, RPL29, ZFP36L2, AGPAT2, KTN1, KLF2, BMP1, FHL1, RIPOR3, PLIN3, MAP3K2, NDUFS8, LAPTM4A, EIF3B, GALNT11, GPX7, NDUFS2, HLA-DRB1, SNX10, EML1, BCL9L, H1-2, CCPG1, ASPH, BDH2, RPL7A, LY6E, ETV1, S100B, LTBP3, MAGED2, H2AC6, C1QBP, ADIRF, AURKAIP1, SLC25A11, HYAL2, PNISR, ZMAT3, ATP5F1E, H2AX, EIF4EBP1, SPPL2A, IFNAR1, LMAN1, COL15A1, RGMB, OSR2, IP6K2, DUSP4, RAB27A, EFEMP1, ATOX1, RRP7A, HTRA3, MSRA, PARVB, ECE1, S100A13, FSTL1, TULP4, PSMD14, HDGFL2, HPCAL1, VCAM1, IKBIP, CPXM1, RNPEPL1, PRAME, YDJC, ADCY3, TNFRSF14, AEBP1, COL27A1, DDT, PDIA4, DUS1L, NT5E, SUMO3, HMGA1, NID1, SDCBP, SELENON, NME4, HSPA4, THY1, AXIN2, FNDC3B, TMEM245, PLA2R1, MYC, MMP11, SAMD9L, SNTB2, FBLN2, PMM1, MTCH2, INTS14, CDC42EP3, MFAP4, BICC1, CD34, VPS36, LARP1, RCC2, EFNB1, SDC2, PURA, CALR, CSNK2A1, ZFAND3, SEM1, DESI1, EIF3H, IGSF3, MIB1, SMOC2, MT-ND5, MYADM, IRF4, SLC26A2, ENAH, LEF1, SHC1, ERBB3, COPRS, P4HA2, DDIT4, ZDHHC5, MALSU1, NIPAL3, SEPTIN4, IL6ST, MPV17, GTF2F2, SGK3, RTN4, PRDX1, DYNLT1, SEC61B, CFAP298, SCPEP1, RAN, ECM2, IGFBP3, HNRNPA1L3, NFKB1, SOX4, RPL38, CXCL2, NCOR2, DDAH2, TBC1D1, PLPP2, RUNX2, PRDM1, SERPINH1, AKAP12, TCF7L2, WASL, ROCK2, PDLIM4, GUK1, ITPRIPL2, STXBP5, CDH19, SLIT3, B2M, KITLG, ATP5F1A, PLAU, LRRC59, GAPDH, CAPNS1, CD320, GAS6, TIMP2, RPL30, CHCHD2, MDK, VAMP2, CKS1B, VCP, BPTF, PFKL, SPRY4, GLDN, LYPLA1, FIS1, SLC6A6, ADAMTS1, HSPA1B, RPS4X, PLXNC1, PGRMC1, ECM1, LZTR1, MT-CO2, PKM, TUFM, GPR143, PKN1, LRPAP1, SLC5A3, H1-0, TMEM259, P3H4, RCN2, WIF1, FAM50A, LIMD1, LYST, NDUFA13, MT-ND3, TYRP1, ADGRE2, EPSTI1, SLC25A37, CANX, RPL22L1, METTL26, KRT14, SLC39A14, HIPK2, CFAP97, GNG11, RAP2B, SF3B1, MGAT4B, PHGDH, ITGAV, FMN1, NFKBIZ, SVEP1, MYDGF, CDK2AP1, FAM3C, ABRAXAS1, PTGIR, C2, QPCT, ARRDC2, HMG20B, MTLN, MAPKAPK2, IGFBP4, SNRPD3, FBXO32, RABEP1, SECISBP2L, CHD4, CTSC, ROPN1B, FLNA, VWA1, TSLIG3A, TPM4, CXCL14, MICOS10, ELN, METRNL, MACO1, USF2, TRPV2, TBC1D16, SMARCA5, NREP, PARP14, UFM1, ADH1B, PAXX, RPS12, TUT4, NIN, DCBLD2, CYB561A3, SURF4, PSMD1, VPS13C, TUBA1C, NFKBIA, BMERB1, ANG, COA4, CDC42EP5, MRPS16, DNAJC15, SEPHS2, FAM89B, MAF, CTBP2, NR3C1, DRAP1, FURIN, CADM1, RNASET2, PODN, CACHD1, RPL5, RB1CC1, PACS1, OSBPL8, CD59, VPS25, AGRN, TMEM141, PIEZO1, OGN, SMAD2, CCND1, NDUFS5, BTN3A2, GADD45B, CHN1, NDUFV2, WTIP, SMIM10L1, ASAP1, TACC1, ACKR4, APCDD1, TRIM44, S100A11, H3-3B, CD47, CPM, TEAD1, FAM89A, RAB5IF, ANKRD12, SUB1, SOX5, CAVIN1, SPPL2B, KDM5A, ADAMTS2, FAM20C, PAFAH1B1, RPS6, LARS1, SLC25A23, ZNF638, CREB3L2, FOSB, GCNT2, CSGALNACT1, EHBP1L1, UBC, SLC20A1, PI4KA, TPM2, ZFP36, RPL23A, TRPM1, CEMIP2, HIBADH, ATP5F1D, JUND, F2RL2, S100A16, FILIP1L, RPS11, TRAPPC1, MAP4K4, KANK2, NDN, COL1A1, OLFML2B, RFLNB, MAFG, GDF15, MAGED1, PRADC1, DKK2, HPS5, MSRB3, MRGPRF, TGFB3, OSBPL9, LEPR, NCK2, PLAGL1, LOXL1, HECTD1, SERPING1, PCNX4, RPSA, HSP90AB1, ST3GAL4, BFAR, COTL1, ASCC3, MIEN1, BTF3, RPP25, RETREG3, ARL4C, MT1X, IFNGR2, TRAPPC6A, BTG1, MPG, ATP5ME, PNRC1, PLXND1, NCOA3, RPL21, TGFB1, TIMP1, HAGHL, B4GALT2, TRIOBP, CTSZ, NFIA, PGAP6, PRKCA, MAP2, ANKS1A, ACTN1, SERF2, TSPAN14, UNC5B, LMO7, MXI1, RTRAF, GNPTAB, ITGA1, EIF3K, LAMTOR1, PPP1R10, MMP1, TPM3, CD82, PIM3, RTL8A, HAS2, EFHD2, ANP32B, ELOB, GSN, IARS2, MSN, ZDHHC8, CENPX, DERA, SLC35B2, CLPTM1, CSRNP1, TRAK2, UACA, DNPH1, RRP36, TRPS1, RPS4Y1, BLTP2, HNRNPU, TIMM13, COL6A3, CCDC88A, CCN5, SORBS2, JCAD, EIF2AK2, TMEM147, ASPSCR1, ROPN1, NEO1, EVA1A, BAMBI, PUM1, NLGN2, SLC2A3, POLR2F, PRDX4, HDDC2, NRDC, MICAL3, TBX2, TWIST2, UBXN1, SH3PXD2B, LSM12, SPCS3, PCOLCE, RIN2, SEC11C, RAMAC, RGS3, GLS, SDC3, BOD1L1, ITGA8, NPTN, LSM4, BCHE, USP9X, RASSF3, SERPINE2, SGCD, HES4, COL3A1, HSPB1, TPM1, JOSD2, SHOX2, GIPC1, HES1, IER3, FASN, VSIR, CCL19, SYNCRIP, UBE2L6, IL32, HNRNPA1, INTS11, GTF2I, MYL12A, MT1E, CYP26B1, ATP5MJ, BEX3, CAT, GIT1, LPGAT1, COA6, FN1, NES, ARPC1B, COL9A3, PGLS, DCT, HSPA12A, ARFGAP3, CLK1, PGK1, VASN, ARRDC1, ACOT7, ANKRD28, SEC31A, GPC3, PTPA, EIF4G1, CTSH, HSD17B11, CSNK2B, NCOA7, FAM234A, MRPS34, USP34, PFDN2, MAFB, EDNRB, RBPJ, LAMTOR4, ADAM17, HSBP1L1, CAPG, MDH2, RABAC1, GJB1, DYNLL1, TMEM45A, CRIP1, C1orf122, SH3BGRL3, S100A1, RPS19, TUBA1A, MAN1B1, ID3, ETV5, PRRC2C, MIEF1, NSG1, PSAP, RAB32, AHR, COL12A1, DENND2B, GTF3C6, OAT, NHERF2, ADGRA2, MTHFD1L, HLA-A, CEBPB, ADD3, SRSF3, HES6, PTTG1, ZNF593, BCL7C, CSNK1G2, EFEMP2, DSTN, EIF1, GTF3C1, TPT1, PUF60, GLRX2, NAXE, SBNO2, KANK1, BHLHE41, HNRNPAB, COL5A2, MSI2, SLC1A4, MANF, UBB, ISLR, PDCD5, RPS29, MAL, ATP6V0B, SGK1, TMEM248, ARRDC3, UCK2, EIF3F, PPL, C6orf62, ANXA2, EMX2, ADAMTS12, NAA10, SQSTM1, POMP, PDZD11, CDV3, COL6A5, ENPP2, PLK2, LRP3, VDR, MACF1, EEF1B2, AOPEP, ARPC1A, CCDC85B, COL4A1, SPTAN1, ZC3H13, RPL6, GALE, PITPNB, ATP5MC3, RPL13, RUNX1T1, LITAF, LAMTOR5, HLA-B, RPL37, WBP1L, S100A10, TNC, CCBE1, GAS7, ENTR1, REX1BD, KLF6, RPL28, KLHL5, ANPEP, KRT1, SLCO3A1, HSPD1, MTPN, CHPF, GPX4, GPR137B, EDF1, MCL1, CHD8, EDIL3, PSMD2, PEBP1, TRABD, FEM1B, ARHGDIB, TMEM158, ATP6V1B2, PLXNB2, SQOR, FXYD5, ATP2A2, LDB2, KREMEN1, CPQ, HACD3, MLXIP, FAM107B, HACL2, TIMM8B, ANO6, TNFRSF21, TPGS1, CYB5R3, ANXA5, ST13, IFI27, IPO5, MRPL23, CTSK, HSPG2, MYH9, PLOD1, VGLL3, FAAP20, SNED1, SFRP2, LMO4, ARHGAP21, PSMD12, BPGM, H2AJ, PDPN, TMT1A, SCCPDH, MCRIP1, TALDO1, NCKAP1, PDGFRB, SETBP1, RPL27A, CFH, KRTDAP, FADS1, REV3L, PARP1, CAVIN3, DKK3, TRIB2, L1CAM, RPL7, SGIP1, VDAC1, POLR2L, CIBAR1, STK17A, KLF9, UQCR10, ACTG1, GALNT1, ADGRG1, STEAP1, UBE2E1, FRMD6, VCL, LIMA1, FOS, SLCO4A1, MPRIP, CAMK2N1, RNASEH2C, CCNI, SMIM30, RASA3, PRSS23, ARNT2, HRAS, SSNA1, YWHAZ, RNF213, ACTR2, SRPX, SKIC3, CLTA, THBS2, WARS1, EMILIN1, HLA-DQB1, C11orf24, GAK, RNF19B, C12orf75, SELENOF, SNAPC5, UBE2H, IL11RA, LHFPL6, TTYH3, C1QTNF2, OAF, RPL8, FBLN1, COL6A1, YWHAQ, LAMTOR2, CMKLR1, XPO1, TWF2, LDHA, PRELID1, SERPINE1, HPS4, LSP1, ELOA, CSRP1, MAP3K20, NACA, QKI, SYPL1, CCT8, HSPA8, DPP7, LSM7, NBPF14, PERP, PGP, FKBP9, CASD1, MOK, PARP9, GUCY1A1, ASPN, KIT, YBX1, RPS25, P3H3, MBD4, LHFPL2, COL1A2, RPL22, SLC38A10, KCNN4, FKBP10, EZR, PAK2, ERLEC1, MMP17, PTEN, FBXO22, ARF4, FBXL6, UPP1, DMKN, LUC7L3, PTPRZ1, RPL32, GGCT, ALDOA, CAV1, STMP1, SOD2, RAB34, ARMC9, ITGBL1, VAT1, TUBB4B, SOCS6, SORT1, EVI5, POLR2J3, CCDC80, COL13A1, PCDH7, INTS1, PRRX1, COL6A6, OPTN, ATP6AP1, GLT8D2, CDC50A, STMN1, DBNL, OLFML3, HMGN1, LYRM2, S100A6, RBMS1, RGS12, ITGA6, SRM, ESS2, MOXD1, ARL5A, IFRD1, PHLDA1, COMT, VAMP8, ID2, WDFY1, CBX4, SPTSSA, NDUFAB1, KHDRBS1, RPS20, MAP1A, POSTN, HYCC1, ADAR, ALDH1A3, PGM2, TXNDC17, ARPP19, SMCHD1, TXNL4A, UBL3, NASP, ANXA6, CXXC5, LGALS3BP, GNAI2, MEGF6, HSPE1, SLC4A2, WASHC2A, KIFAP3, DDR1, UQCRC2, PTPN14, ZNF106, CITED1, ADGRA3, GBP1, SYNE1, MAP3K11, BCL2A1, SLC44A1, CLOCK, YIF1A, PHB1, CORO1B, UQCRH, HINT1, WEE1, TUBA1B, DNAJC10, ABL2, ALDH2, DSEL, ATP6V0E1, IFIH1, SELENOT, SPHK1, CTSL, ARCN1, CLPP, TTL, INPP4B, RXYLT1, SEC61A1, CTSA, TAOK1, COL6A2, COX5B, TAF10, PAICS, HSPA5, DPM2, PPP1R15A, IGFBP2, RETSAT, NXN, UBA2, COL5A3, TFAP2B, PIK3R1, YWHAE, CLSTN1, XRN1, YBX3, CTHRC1, MT-ATP6, SPOCK1, HOMER3, PSMB8, PABPC1, RABL6, NAMPT, ANKH, TLE4, RPS7, IQGAP1, CD109, CERCAM, SLC39A4, ARL6IP5, RBFA, COL14A1, RHOBTB3, CLTC, ID4, MYLIP, TRMT2A, MT-CO3, LARP4, PPP1R14B, CALU, ZFTRAF1, SLC6A8, SNCA, CPXM2, MYOF, FAT1, SAMD9, DOCK1, RANBP2, CYB5A, SNX9, ALX1, ACBD3, DSTYK, FBXO7, STXBP6, LTBP4, UBXN11, B4GALT1, KLK10, MCOLN3, KRT10, NDUFA7, LPAR1, CEP170, LAPTM4B, PI16, CKAP4, GBF1, FKBP11, CIAO2A, PSMD8, ARIH1, VEGFB, KPNA4, COL16A1, THBS4, ERBIN, DDB1, FMC1, GREM1, TERF2IP, S100A4, SCAND1, NEK6, EIF4B, AQP1, SORBS1, ZBTB38, CD99, IGF2BP2, SPARC, BGN, KHDRBS3, MED16, CDKN1A, TMEM132A, CD63, ITGB1, HNRNPA2B1, NFATC4, MRPL12, AKT1, STK32A, SOCS2, TNFRSF12A, PLEKHM2, ESD, CTNNB1, RPS16, SEC61G, JUN, RPS2, PCDH18, CLCN7, AXL, LGALS3, DOCK7, ATP6V1G1, CHLSN, MPEG1, PALLD, APOD, TMEM176B, M6PR, NUMA1, TAPBP, CNN2, PIR, VIRMA, SSBP1, GOLM2, CARHSP1, P3H1, GADD45A, ROBO1, PDE4DIP, PLP2, EMC6, MT-ND4L, MRPL36, MMP24OS, RPUSD3, MRPL40, RAB7A, STAT1, CLEC14A, SPEN, UBE2M, RRAS, TMSB4X, RARRES2, VMP1, WNT5A, PACSIN2, SYNGR2, HLA-E, MZT2A, TLN1, MAZ, TMEM119, DAG1, BBC3, LRP11, DHX9, SFRP1, ERGIC3, PKIG, NAT14, EIF4E2, LENG8, LZTS2, CCNL1, RGS2, OSTC, ICMT, GABARAP, UBE2K, CCN1, SEZ6L2, MARF1, SCARB2, FZD6, RTF2, DST, PRKDC, MAP2K2, TFAP2A, DOCK10, CDK13, NUDT14, MMP2, GUCY1B1, VAMP5, SP110, MFGE8, TSC22D1, FZD1, NUFIP2, A4GALT, CHL1, FAM133B, SLC43A3, RPS3A, SAP30, SEC62, TRIP11, EMP2, FSCN1, CARD16, SH3BP5, SLC9D1, CD9, GOLGA4, LUM, ATP5PO, NBL1, MRC2, CHCHD6, EIF3L, CAPRIN1, SENP6, MED15, FBN1, DNAJC13, MLANA, TMEM176A, CES1, NNMT, CFAP68, RNF13, PHC2, SMARCD1, POLR2B, RIPOR1, FARP1, ADI1, TRIM22, AFG3L2, GSTO1, TPPP3, NME1, UTP11, SELENOS, LAGE3, HMGN3, EPS8, ABRACL, SPAG9, HIBCH, LSAMP, BIN1, CAMK2D, PPA1, ACTN4, LAMC1, RGCC, RCN3, ARPC5, VDAC2, TSPAN3, SOCS5, TXN2, RPS3, ZNHIT1, PTPRM, IFI16, NOP53, ABHD2, BACE2, GANAB, NAP1L4, RTL8C, IFI44L, SEMA3C, ABR, NDRG2, APRT, DNAJA1, CALM1, SNRNP70, CSGALNACT2, DNM1, MAD1L1, YWHAB, MED8, ATP6V1E1, SND1, EIF2AK4, CLEC11A, SLC3A2, MDM2, HIKESHI, FBXW5, DDX5, C1orf198, F13A1, PTK2, LRP1, COPS9, TXLNA, HLA-DPB1, SON, PTGFRN, CTDNEP1, FABP7, KBTBD2, MEF2A, PTPN13, CLU, COX5A, NAPRT, NT5C, ANGPTL1, MRPS26, SEPTIN11, SYNE2, TSR3, SSR3, SNRPN, ADSS2, GNG5, TMX3, NR4A1, COLEC12, MT-ND4, UBFD1, RPL15, CIB1, CFAP20, CHCHD5, NDUFB2, EPAS1, SPART, TNRC18, CP, BNC2, KCNAB2, LEPROT, UBE2S, PLTP, GRSF1, CCDC14, PTPRA, FAP, NDUFAF8, AP3M2, MDFIC, SLC25A3, CST3, ZEB1, CYBRD1, ITGB5, PTBP3, PAFAH1B3, RGS20, TMEM204, SNX6, KIAA1217, TUBB2A, STK11, PPP1CC, DEPP1, CCT7, IPO7, COA1, CNPY2, FXR1, LTBP2, ISG15, MASP1, ANK2, SRA1, VCAN, LRRC15, REEP3, KIAA0930, MLEC, TNXB, BUD23, AP1S2, CTSO, DAB2, STEAP2, COPA, SPRY1, OGA, RPL35A, BACE1, UHMK1, ATF3, PCYT2, FTL, DUSP1, SMDT1, STAT2, NUCLEOLIN, BST2, CD2AP, DESI2, NAP1L1, BRD2, ATP5F1B, SMIM26, TBX15, DYNC1H1, GBP3, WASHC3, SNRNP200, CRYAB, CCN2, FASTK, RNF24, TYMP, PPFIBP1, CCT2, MBTPS1, NUBP2, SYNM, EIF3A, PTGDS, ZBTB16, CPEB4, PSMB7, GLUL, ITPRID2, NAV2, PMEPA1, ITM2A, TMEM123, LRRC32, TLNRD1, CTSB, KLHL21, CYP1B1, CIRBP, INHBA, NCLN, TMEM134, QDPR, SARAF, PDGFRL, RETREG2, PPP1R35, TRIR, SLC25A5, ZCCHC24, SMIM29, ZNF326, TNFAIP6, SLC39A7, AP1S1, BBLN, TSPAN4, RPL19, CD151, CD81, DBI, TXNIP, ERAP2, IGF1, MTHFS, DSE, MRPL44, MIER1, B3GAT3, ATP5MG, MIA3, PLP1, CFD, NICOL1, SAV1, CALM2, ETHE1, NSD3, RPL13A, PTMS, MRPL14, MSANTD3, ACSL3, CMC2, CLCN3, RHOQ, FEZ1, TGIF1, PIP4P2, GPM6B, ARPC5L, ANP32A, XAF1, HEXA, FDFT1, MZT2B, IGFBP7, COL18A1, PPM1G, FMO1, PTGER3, TWF1, LAMA2, CSTB, RECK, CLIP1, NPC1, ESRP1, ELK3, FAM111A, USP22, CCDC50, SLC25A1, LAMB1, GPAT4, TMEM87B, MT-ND1, BNIP3L, WDR1, CSPG4, INAFM1, RRBP1, BLOC1S1, HSP90AA1, ABCA1, CLEC2B, GATAD2A, CLIC4, PAG1, RACK1, ADAM9, PXDN, SELENOP, CD44, SH3PXD2A, MYO10, PCNX1, ICE2, LGALS1, SLC39A6, MAFF, TJP1, C1S, TCIM, UFD1, SSH1, ETS1, MBP, COL8A2, MAP4, GPR155, RIOK3, GPX1, SLC25A36, MT-ND2, ATP5PB, LNPK, CBX3, NDUFA8, EVA1B, PHLPP1, CYRIB, PLAC9, ACAP2, COL4A2, PEG10, NDUFS6, VMA21, PYCARD, PDXK, CHCHD1, EBNA1BP2, CTSS, PROS1, ELOC, BCL2L13, RASD1, PPP4R2, MLST8, TMEM208, SLC1A3, ERG28, ZMYM4, GNB1, TNFAIP2, OSTM1, NUDT2, RPS17, EIF4G2, RPS14, F10, TSPAN9, SCD, C3, FOSL2, PYURF, FGFR1, HUWE1, MESD, TNIP1, CKB, MXRA5, MRPS33, ZKSCAN1, PHB2, OSMR, PLXDC2, LMF2, SAT2, AP3S1, MINDY2, SOX10, ATP5MC1, CALD1, WWTR1, THAP7, PLEKHH2, TLE1, EIF4A3, RPL4, PLOD3, LTBR, ELP5, ARPC3, IGF1R, ADIPOR1, NECTIN2, ALKBH7, ITGA5, PRRX2, TM9SF3, PPIA, LAMA4, TRIM2, PDLIM2, AGAP3, HLA-DPA1, LAMC3, PML, LTBP1, OR2H2, SVIP, TYR, PON2, ID1, PDGFRA, NBDY, OLFM2, NQO1, MX1, NFIC, ITM2B, EVL, STX7, IFIT3, CREB3L1, ANKLE2, MT2A, SRPRB, TOP2B, CIAO1, SERPINF1, IL1R1, SETD2, RASSF8, CDH11, PTPN12, MRPL17, MMP14, SELENOK, MXRA8, MYCBP2, MIF, ZFPM1, TCIRG1, ICAM1, HAPLN3, SZRD1, COQ8B, EIF5A, GEM, COPZ2, CCT5, ST3GAL6, UBE2Z, DIRAS3, SRP9, KAZN, ATP5PD, ARHGAP1, TOMM20, PPDPF, AP2S1, FUOM, KCTD12, COX6C, HACD1, MVP, CXCL12, CLIC1, ACYP1, SLC24A5, GSTP1, TGFBI, CASK, SLFN5, PABPC4, GNAS, APEX1, HDHD5, LPCAT2, VIM, PRSS12, BRI3, SNU13, ARHGAP5, CHD3, RBMX, MRPL52, IFITM3, SEC11A, STAT3, FLRT2, IER2, MAP3K1, PDS5A, SLC15A4, CNDP2, TRIM28, NOP9, SINHCAF, PSMB1, CRELD2, PXDC1, PBRM1, ANKRD17, CTTN, C11orf96, STXBP1, FNBP1, ENG, MT-CO1, SLC39A8, PJA2, ARSA, HLTF, CDK6, AP3B1, LSM10, CRTAC1, AK5, PHPT1, RPL14, FXYD1, LYPLA2, CEBPD, SLC52A2, IGF2R, MGA, TEX264, RPS27, CPE, GPR153, CIAO2B, FNIP2, RPL17, DPYSL2, TCAF1, WASHC5, PAX3, RPS13, MATN2, TNN, HLA-C, SELENOM, CD55, SLC25A6, TASOR2, GSPT1, KLF4, UROS, LIMS1, LAMP2, CSNK1E, MAN1C1, GJA1, TRIP12, IRS2, SQLE, RSL24D1, PDLIM3, PKD2, ARHGEF11, TIMP3, HDGF, HTRA1, TFPT, MIMS2, MGP, IFI6, INPP5F, HDLBP, PSMB2, ASPNAT, CPEB2, DEF8, PLPP3, PSMA5, B4GALT5, SPATS2L, MRPS15, TPP1, GDF11, GAPDHS, HSPH1, ATP5PF, SELENOH, EIF4A2, GFPT1, CRABP2, CHCHD3, HR, G3BP1, PTK7, SAT1, SUPT16H, MICALL2, NRBF2, GPNMB, ARHGAP42, RPS15A, PPIB, FAM174C, PRR5, HM13, DMAC1, EIF3E, FAM20A, RAB31, TAMALIN, GRN, ENDOD1, CHCHD10, NTM, EDNRA, SLC16A3, CDC42EP4, DHX29, TXNL1, CCT4, MMP21, RPS19BP1, RAP1B, EEF2, CEP350, MRPL41, ENHO, SIGIRR, TPCN1, MARCKSL1, TUT7, PHLDA3, FKBP2, CABLES1, ASAH1, C1QTNF6, PXN, PMEL, NUCB2, SMIM3, MYO9B, F2R, CH25H, KIRREL1, ATP5IF1, TMOD3, OST4, DPT, TSPO, TEN1, RAI14, LOXL2, MBD3, CSK, PHLDA2, PRMT2, EPHX1, CCT3, MAP7, TCF12, RUNX1, RPL34, GYPC, MBD2, TUBB, MAN1A1, COPB2, RPLP2, DGCR6L, KANSL1, EBF1, NID2, RAB13, UQCC2, TAP1, NKD2, GLRX, ATM, SMARCC1, RPN1, PRELP, PPP4C, ANTXR1, COL7A1, PYGB, HLA-F, PPIC, COX8A, SELENOW, BSG, DUSP6, IFT57, NDUFB3, CFL1, DIO2, P2RX7, LRRC17, ITPR2, METTL9, SRPX2, SGCB, MLPH, UBL4A, ADM, COMMD4, SPARCL1, CAV2, CDK2, STK17B, PAM, ZBTB20, MGLL, PLAT, RPL3, HDGFL3, MRPS6, MIA, NRP2, ADAM12, REXO2, DCXR, HAPSTR1, UBALD2, FBLIM1, RGS16, EFR3A, MITF, SLC6A15, TUBB2B, PLEKHA5, ZNF24, GAS1, RPS27L, VKORC1, GIGYF2, MRPS12, TKT, IGFBP6, DDX17, ATP5MK, SETX, COXFA4, NDUFB5, H2AZ1, SPRED1, CISD1, BAX, SDF2L1, TANC1, SNAP29, EMP3, BLOC1S6, NRCAM, FMOD, FABP5, RAB38, SET, PRDX5, FGF7, ARID1B, ADAM10, ETFB, ADAM33, MYO5A, GABARAPL2, P4HB, TMEM167A, MAP1B, PRKG1, CCL2, TP53I3, MFAP5, NRN1, USP14, INPPL1, FLOT1, A2M, MPLKIP, YWHAH, MT1M, MPDU1, NIPSNAP2, FADS3, FASTKD4, FKBP14, SOD3, SDC4, RPL37A, SPTLC1, LTAP1, SLK, CYTH3, CD74, RPL18, EMP1, TBC1D7, ST3GAL5, VPS28, SEL1L, MFSD12, TNFRSF1A, PLOD2, ENDOG, URI1, CHPF2, ARHGDIA, TOB1, GOLM1, ANTKMT, CNN3, C1GALT1, NR2F6, CD276, MXRA7, SEMA3B, JPT1, RPL36A, ALDH3A2, HPGD, ATP5MC2, ANKRD10, GSTZ1, ITGA3, SGCE, SH3GLB1, SOCS3, RER1, SLC7A5, TAF7

Column: 10753_2025_2332_MOESM7_ESM.xlsx-Table_S6_DEG_KRT-Table_S2_Differentially_expressed_genes_of_keratinocyte_subclusters
Genes (486): NCOA7, ENSA, KRT10, PLLP, SEMA3C, MARCKSL1, HIGD2A, HLA-A, ATP5PO, ALDH3A1, UQCRQ, S100A8, FABP5, UQCRH, GAMT, EGR1, ESRRA, EMP1, HLA-C, MT-CO2, DSC3, EFNB2, CKMT1A, AAMDC, EIF3K, FOS, FOXC1, AK1, LAMB3, HADHB, LDHA, TAX1BP3, NDUFB3, ENO1, CYBRD1, APOC1, ANXA7, ALDH1A1, S100A10, ATP5MK, ZNF706, COMMD6, APP, C12orf75, TNFRSF18, ALDH3A2, ID2, SELENOW, SOSTDC1, CAV1, EXPH5, COL17A1, ANXA2, ETFA, RXRA, COX5A, DUSP14, TM4SF1, GSDMC, HLA-DRA, KLK11, CDHR1, H1-0, NDUFS4, CD74, TMEM43, MT2A, CLEC2B, ITGB4, SBSN, MARCKS, CHCHD6, CHP2, MT-ND2, KCTD1, MT-ND6, CA2, CCN1, JUN, KLK1, SRSF3, LGALS1, ATP1B1, C1orf21, PKP1, NDUFB2, RPS6KB2, ATP5MC2, EGR3, VSNL1, NDFIP2, AHNAK2, DMKN, ID1, CES2, DSP, LSM3, CEBPB, SLC25A5, COX7B, ARPC2, TENT5A, AVPI1, MT-ND4, SERTAD4, FTL, SPARC, CD44, TNFSF10, HNRNPAB, MMP28, DUSP1, PYGB, HOPX, TKT, DDB2, TPM1, NFIC, DST, LDHB, RASD1, MFSD2A, ATP5F1B, NDUFB5, ADK, S100A2, GMNN, SDHD, COXFA4L2, TNFRSF19, CSTA, ETHE1, MAPK13, BEX3, MIPEP, IVNS1ABP, GATM, MPC2, LYPD6B, PLPP2, GPNMB, CTNNB1, AOPEP, HLA-B, CYSTM1, BAIAP2, GSN, LGALS7, ZFYVE21, ATP1B3, UQCRC2, BTG1, EIF5A, DNAJB1, FKBP2, COX5B, GJB2, KRT1, PLD3, TCEAL4, IL18, SFRP1, ZKSCAN1, NBEAL1, DCD, CHCHD10, DSG1, ERRFI1, SCEL, PGM1, RPS4Y1, SLPI, MT-CO1, DEFB1, BCAM, GPSM2, MIB2, KRT23, TMSB10, GAPDH, YBX3, HBEGF, MT-CO3, POSTN, LY6E, CTNNBIP1, PKP3, BBLN, PALLD, MPZL1, NFIB, WFDC5, COX6B1, NDRG1, LBH, CYP27A1, SOX15, CLCA2, ATP5MC3, CAPG, MAFB, FGFR3, NDUFS7, CYB5R1, LMO4, EGLN3, TIPARP, PPDPF, THBD, LY6D, NDUFB4, MT1X, CNN3, ATF3, SCCPDH, SYT8, CD59, COX8A, NDUFB7, CTSB, BGN, TUBB4B, MT-ATP6, WEE1, SSR3, CALML5, EEF2K, MT-ND1, NDUFA6, S100A4, ATP5F1D, SOX9, POU3F1, CALML3, TSC22D3, CRABP2, MYC, TGFBI, IL20RB, TNNT1, TRPS1, COX6C, NDUFS6, PIK3R1, TMEM205, RUNX1, SESN3, PLPP1, PRSS3, ANKH, GUK1, MT1E, BOC, CTSD, ACAA2, B2M, LAMTOR4, ZFP36L1, NMU, H3-3B, HMGN3, NPM3, TMBIM1, CCDC3, TCEA3, AQP3, C1QTNF12, KGD4, NDUFA13, SLC2A1, LAPTM4B, LGALS7B, ZNF385A, CCDC34, BHLHE40, IER2, STMN1, SLC1A5, TPD52L1, KRT6A, SLC25A6, ZBTB7C, CKMT1B, SOX7, GPX4, S100A9, NAB1, NET1, CYC1, ATP5MC1, ALDOA, PNLIPRP3, GJB6, GPX1, EXOSC7, EPHX1, CLEC2A, RASSF10, ECHDC1, KCNK7, SPINK5, CAPN2, NDUFB8, SNRK, SERBP1, ACTN1, NDUFB1, TMEM123, PDLIM4, FST, ETS2, SOX4, CD99, TMEM154, FBXO32, PTPRF, ADRB2, UQCRC1, NDRG2, PA2G4, ATOX1, FHL2, NSG1, TFCP2L1, DCN, VIM, CRYAB, NUDT4, RBP1, LYPD3, TLCD3A, PDLIM1, BARX2, SFN, NR1D1, KRT17, HMGB2, COX6A1, TOB1, KLF5, PLP2, RORA, CA12, COX7A2, SAT1, GRN, MGST1, MRPL41, CTSC, CHPT1, PDHA1, SCPEP1, GMDS, LSP1, KRT15, COXFA4, EZR, CXCL14, BEX4, SGK1, TACSTD2, PLIN3, ZFP36, TCEAL9, MAP1B, GPX2, HERPUD1, TUBA1B, CYBA, TPPP3, DEGS1, KLF4, RGS14, FGF7, UQCRB, SMPDL3A, ECI1, RPL28, SERPINB2, CALM1, GFUS, PRXL2A, PPP1R14C, NFKBIA, NDUFA5, FERMT1, MT-ND4L, HSPA2, GNAI1, PRDX5, IGSF8, JUNB, ATP2B1, GATA3, TYMP, DSC2, DSC1, TXN, LRATD1, ADGRG1, ATP5MG, MT1G, IRX3, SELENOP, CEBPD, MT-ND3, CCL27, TPD52, ATP5F1A, FRMD4A, KLF10, HLA-E, CENPP, CREG1, CSTB, ACTR3, C19orf33, MAF, CLDN1, IFI27, ID3, CARD18, LAD1, NFE2L2, SEMA5A, PRDX3, CCND1, APCDD1, YWHAZ, CNBP, CMTM6, ATP5PF, ATP1A1, PCMTD1, EGR2, TMEM98, ATP5F1E, GSTM3, TPI1, UBR4, RHOV, CASP14, CRIP1, SELENOM, UQCR11, NDUFA1, EFEMP1, FTH1, TMEM45A, CBR1, DAPL1, MT-CYB, GOLIM4, COX7C, PERP, HNRNPF, IRF2BP2, SH3BGRL3, KTN1, DDAH2, KRT16, NDUFB9, IGFBP7, CYCS, COX4I1, C12orf57, APRT, ATP5ME, ANKRD12, GJA1, RPL17, F12, ALKBH7, NDUFA8, CAV2, ZNF428, FBXW7, TENT5B, MT-ND5, LGALS3, DYNLL1, SERPINB5, FOSB, DAAM1, CD63, ATP5MJ
